Paper: PMC5460214
Source: Rummagene, which extracts columns of genes from supplementary tables. Genes are given as human symbols even where the study used another organism, and not in the table's order.

Column: 41514_2017_Article_6.nxml--mir-17-5p_MIMAT0000070
Caption: mRNA targets down-regulated in SENGene SymbolTFPI2IL8INHBAUPF3ACD36MMP1RPA2GMPSSTC1ACTL6ADCTN3LANCL1PARP3F3DCBLD2TPRG1LFBXO28URGCPSLC25A44MAF1SQSTM1M6PRSAR1BZBTB4UFD1LSLC35A5RAD23BMITD1PTP4A1RRM2SERPINB8SLC16A7GPR137BMKRN1NRBP1PFKPCYTSBLSM5FAM103A1TPP1GTDC1SLC39A6ELK3MYO10VPS45PURAMRPL24MGAT2ACIN1TXNIPCOMMD10C1orf9CCNDBP1UBE2BNTN4RSU1CENPQSLC35F5ABRRAB21TBPGNPDA2CDCA4ABTB1AKTIPYIPF2MAGT1GOLGB1SFRS4TIPARPCEP120CHD9KDSRATMINZFP91LIN7BUBE3CACBD5NAP1L1NBL1FGL2RAB11FIP5VPS26ARBL2PDZD11SSFA2NFAT5CRKDPM2PPP2R5EARL1ATP2B1MGLLDYNC1LI2RHOT1RTCD1DNM1L
Genes (97): ABR, ABTB1, ACBD5, ACIN1, ACTL6A, AKTIP, ARL1, ATMIN, ATP2B1, CCNDBP1, CD36, CDCA4, CENPQ, CEP120, CHD9, COMMD10, CRK, CXCL8, DCBLD2, DCTN3, DNM1L, DPM2, DYNC1LI2, ELK3, F3, FBXO28, FGL2, GMPS, GNPDA2, GOLGB1, GPR137B, INHBA, ITPRID2, KDSR, LANCL1, LIN7B, LSM5, M6PR, MAF1, MAGT1, MGAT2, MGLL, MITD1, MKRN1, MMP1, MRPL24, MYO10, NAP1L1, NBL1, NFAT5, NRBP1, NTN4, PARP3, PDZD11, PFKP, PPP2R5E, PTP4A1, PURA, QTMAN, RAB11FIP5, RAB21, RAD23B, RAMAC, RBL2, RHOT1, RPA2, RRM2, RSU1, RTCA, SAR1B, SERPINB8, SLC16A7, SLC25A44, SLC35A5, SLC35F5, SLC39A6, SPECC1, SQSTM1, SRSF4, STC1, SUCO, TBP, TFPI2, TIPARP, TPP1, TPRG1L, TXNIP, UBE2B, UBE3C, UFD1, UPF3A, URGCP, VPS26A, VPS45, YIPF2, ZBTB4, ZFP91
